Paper: PMC10689956 (part 2 of 2)
Gene lists read by software from the paper's tables and supplementary files (Rummagene). Names were converted to human gene symbols, whatever the organism studied; row order is not kept.

Column: mmc11.xlsx-Sheet1-Symbol
Genes (2139): AAK1 AARS1 AATF ABCA2 ABCB10 ABCB6 ABCB7 ABCC10 ABCC6 ABCC8 ABHD12 ABITRAM ABLIM2 ABTB2 ACAA2 ACACB ACADS ACE ACOX1 ACOX2 ACP2 ACP6 ACTN1 ACTN3 ACTR1A ACTR1B ACTR6 ACVR1B ACY1 ADA ADAMTS13 ADAP1 ADCK1 ADCK5 ADGRA2 ADGRB1 ADGRE5 ADGRG3 ADORA2B ADRA1B ADSS1 AFDN AFG2A AFTPH AGA AGO4 AHNAK AJM1 AJUBA AK2 AK5 AK7 AK8 AK9 AKAP8 AKAP8L AKNA AKT2 ALAD ALDH16A1 ALDH1A3 ALDH1L2 ALDH3A2 ALDH4A1 ALDH5A1 ALDH7A1 ALG12 ALOX12B ALS2CL ALX4 AMACR AMDHD1 AMER1 AMFR AMIGO2 AMPD2 ANAPC16 ANK1 ANKAR ANKEF1 ANKHD1-EIF4EBP3 ANKIB1 ANKLE2 ANKRD40 ANKRD6 ANO6 ANO8 ANTXR1 ANXA11 AOC2 AOX1 AP1G1 AP1M1 AP2S1 AP4E1 AP5Z1 APC2 APH1B APLN APOBEC3G APOE APP APTX AQP8 ARAF ARAP2 ARFRP1 ARHGAP10 ARHGAP18 ARHGAP21 ARHGAP33 ARHGEF28 ARHGEF3 ARHGEF4 ARHGEF6 ARIH2 ARK2N ARL13B ARL16 ARL5B ARMC10 ARMC12 ARMC3 ARMC8 ARMCX1 ARMCX5-GPRASP2 ARMH1 ARNT2 ARPC5L ARRB1 ARSA ASB1 ASB13 ASH2L ASIC1 ATAD1 ATF6 ATG9A ATG9B ATMIN ATP5F1A ATP5F1D ATP5ME ATP5MF-PTCD1 ATP6V0C ATP6V1B2 ATP9A ATR ATRN ATRX ATXN3 AVPR2 AXIN1 AZI2 B3GLCT B3GNT2 B3GNT5 B4GALT3 B4GALT5 B4GAT1 B9D1 BACH1 BAG3 BATF2 BBOF1 BBS1 BBS12 BBS2 BBX BCAM BCAR1 BCAT2 BCHE BCL2L13 BCL2L2-PABPN1 BCL7B BCL9L BDH2 BEND7 BEX3 BHLHE41 BIN1 BIRC7 BMP1 BMP2K BMP5 BMPR1A BNIPL BOLA3 BRAP BRD10 BRF1 BRI3 BRI3BP BRK1 BRPF1 BSG BSN BTD BUD13 C10orf90 C12orf43 C14orf119 C14orf93 C15orf62 C17orf67 C1GALT1C1 C1QTNF6 C1orf50 C2orf69 C2orf81 C2orf92 C3orf18 C3orf62 C5 C5orf15 C6orf120 C6orf136 C9orf40 CA5B CABCOCO1 CABLES1 CACHD1 CACNA1D CACNG6 CACTIN CALCOCO2 CALM3 CALML6 CALU CAMK1 CAMK2G CAMSAP1 CAMTA1 CAPG CAPS CAPZB CARD10 CARD9 CARMIL3 CASC3 CASK CASP3 CATSPERG CBR4 CBX1 CCAR1 CCDC124 CCDC154 CCDC158 CCDC159 CCDC30 CCDC40 CCDC51 CCDC57 CCDC66 CCDC74A CCDC74B CCDC88B CCDC9 CCDC93 CCN5 CCN6 CCND2 CCNDBP1 CCNG2 CCNK CCNT1 CCSAP CCZ1B CD2BP2 CD320 CD46 CD82 CD9 CD99L2 CDA CDC37 CDC42BPA CDC42EP5 CDC50A CDC5L CDCA4 CDCA7 CDH2 CDK19 CDK2AP2 CDK5 CDK5R2 CDK5RAP3 CDS2 CDV3 CEACAM19 CEBPB CEBPG CELSR3 CEP126 CEP162 CEP192 CEP350 CEP41 CEP83 CERCAM CERS1 CERS4 CERT1 CETN2 CFAP161 CFAP206 CFAP300 CFAP43 CFAP44 CFAP46 CFAP53 CFAP54 CFAP70 CFAP74 CFAP77 CFAP91 CFLAR CGREF1 CHAMP1 CHCHD5 CHCHD6 CHD5 CHGB CHIC2 CHKA CHKB CHMP1A CHMP2A CHRAC1 CHRNA10 CHST13 CHTF8 CIAO2B CIAO3 CIB2 CIMIP5 CIPC CITED4 CIZ1 CKMT1A CLASP1 CLIP2 CLN3 CLVS2 CMBL CMC1 CNIH1 CNKSR3 CNN1 CNN3 CNNM4 CNOT10 CNOT3 CNOT4 CNOT6 CNOT8 CNST CNTN5 CNTNAP1 CNTNAP3 CNTNAP3B COG2 COL11A1 COL24A1 COL26A1 COL7A1 COMMD1 COMMD4 COPS7B COQ2 COQ4 COQ8B COQ9 CORO7 COX6A1 COX6B1 COX7A2 COX7C CP CPAP CPLX1 CPN2 CPNE1 CPT1B CRAMP1 CREB3 CREB3L2 CREB3L4 CRELD1 CRIP1 CRIP2 CROT CRTC2 CRYL1 CS CSDC2 CSGALNACT2 CSK CSNK1A1 CSRNP1 CSTF3 CSTPP1 CTF1 CTH CTNNA2 CTNNB1 CTNS CTSD CTSO CTTNBP2NL CTU1 CUEDC2 CUL1 CUL2 CXADR CXorf38 CYB561 CYB561D1 CYP1B1 CYRIB DACH2 DAPK2 DAZAP1 DBI DBNL DBR1 DCAF10 DCAF6 DCAKD DCBLD2 DCDC1 DCTN2 DCTN4 DCUN1D2 DCXR DDA1 DDAH1 DDI2 DDX1 DDX19A DDX20 DDX24 DDX41 DDX49 DDX54 DDX56 DEAF1 DEF8 DEGS1 DENND1A DENND1C DENND5A DEPP1 DEPTOR DGKZ DGUOK DHRS4 DHX34 DHX37 DHX40 DHX58 DIAPH3 DLG1 DLL1 DLL3 DLST DMWD DNAAF1 DNAAF11 DNAAF19 DNAAF3 DNAAF4 DNAAF8 DNAH7 DNAI4 DNAI7 DNAJC10 DNAJC13 DNAJC21 DNAJC30 DNAJC8 DOC2A DOHH DONSON DOP1B DORIP1 DOT1L DPM2 DPP8 DPY19L1 DPY30 DPYSL2 DR1 DRAM1 DRAM2 DRC10 DRC3 DRC4 DRC5 DSC2 DTX2 DUSP12 DUSP15 DUSP16 DUSP18 DUSP7 DYNC1LI2 DYNC2H1 DYNC2I1 DYNC2LI1 DYNLT1 DYRK3 DZIP3 E2F3 EBF4 ECD ECHS1 ECI2 EDC3 EDIL3 EEA1 EEF1G EFCAB10 EFCAB12 EFCAB6 EFHC2 EFTUD2 EGLN1 EHMT1 EID1 EIF1AX EIF2AK1 EIF2B1 EIF2D EIF3F EIF3K EIF4B EIF4E2 EIF4G1 EIF4H EIF5 ELF2 ELF4 ELK3 ELL ELOA ELOF1 ELOVL5 ELP1 EMD EMG1 EMID1 EML1 EML2 EMSY EN2 ENAH ENKD1 ENO3 ENO4 ENOSF1 ENTR1 ENTREP3 EPB41L2 EPHA6 EPHX2 EPOR EPS8 ERAL1 ERAP2 ERBIN ERC1 ERCC3 ERF ERGIC2 ERGIC3 ERH ERP29 ESPNL ETAA1 ETFB EXOC1 EXOSC1 EXOSC2 EXTL1 F2R F8 FAAP20 FADS3 FAF2 FAM110B FAM120AOS FAM149B1 FAM162A FAM168A FAM171B FAM187A FAM20A FAM20B FAM217B FAM227A FAM234B FAM32A FAM47E FAM50A FAM76B FAM78A FAM8A1 FAM91A1 FANCB FANK1 FASTKD5 FBXL15 FBXL16 FBXL5 FBXO21 FBXO22 FBXO3 FBXO31 FBXW2 FBXW9 FCGRT FCHO1 FCHO2 FDFT1 FDPS FDX2 FDXR FEM1A FERMT2 FGF2 FGF22 FGF8 FGFBP3 FGFR1OP2 FICD FKBP14 FKBP15 FKBP7 FKBP8 FKBP9 FNDC4 FOXC1 FOXC2 FOXN3 FOXO3 FTO FUBP3 FUOM FURIN FUS FYTTD1 G6PD GAA GADD45GIP1 GALC GALK1 GALNS GALNT12 GALNT4 GANAB GARRE1 GAS2L3 GAS6 GATA4 GATAD2A GATAD2B GATC GBA1 GCA GCHFR GDA GDI2 GEMIN2 GEMIN6 GFM2 GGT5 GGT7 GHDC GIGYF1 GIGYF2 GINS3 GIT1 GLG1 GLO1 GLS GM2A GMCL1 GMDS GMFB GMPPB GNAS GNB3 GNB5 GNG12 GNPTAB GNRH1 GOLGA5 GOLGA7 GOLIM4 GON4L GORASP2 GOT1 GOT2 GPAT3 GPATCH11 GPATCH2L GPATCH3 GPATCH4 GPATCH8 GPC1 GPHN GPHRA GPIHBP1 GPM6A GPR108 GPR150 GRAMD1A GRAMD2A GRID1 GRIN2A GRSF1 GSDMB GSTCD GSTZ1 GTF2A2 GTF2H1 GTF2H2C GTF2H4 GTSE1 GUCY1A2 GYG2 GYS1 H2AZ2 HAAO HABP4 HADHB HARS2 HAUS2 HAUS3 HAUS4 HAUS5 HAUS6 HAUS7 HCCS HDDC3 HDGF HECTD3 HEG1 HES6 HFE HFM1 HHIPL2 HIBADH HIF1AN HIF3A HINT2 HIPK2 HIRA HIVEP1 HIVEP2 HM13 HMGB2 HMGB3 HMGCL HMGCR HMGN3 HMGXB4 HMX3 HNF1A HNMT HNRNPA3 HNRNPAB HNRNPD HNRNPM HNRNPR HOGA1 HOMER2 HOXA1 HOXA3 HOXB7 HOXC11 HP1BP3 HPS1 HPX HRAS HS1BP3 HSD17B11 HSD17B12 HSD3B7 HSF1 HSP90B1 HSPA12B HSPBAP1 HSPBP1 HSPE1-MOB4 HSPG2 HTATIP2 HUWE1 HYCC1 HYCC2 IDH3B IDI1 IDUA IFFO2 IFNAR1 IFNGR2 IFNLR1 IFT140 IFT172 IFT54 IFT74 IFT88 IGBP1 IGDCC4 IGF2BP1 IGHMBP2 IGSF8 IGSF9 IK IKZF3 IKZF5 IL10RB IL17RC IL17RD IL17REL IL18 IL18BP IL1RAP IL27RA IL4I1 IMMT IMPG1 INAFM2 INO80 INPP1 INPP4B INSR INTS11 INTS15 INTS4 IQCC IQCK IQCN IRAK1BP1 IRF9 ITFG1 ITGA6 ITGB2 ITGB3 ITM2B ITPKB ITPRIPL2 IVD IVNS1ABP JADE3 JAG1 JAKMIP3 JPH2 JPH3 KANSL2 KARS1 KAT6A KATNAL2 KBTBD2 KCNAB2 KCNAB3 KCNIP2 KCNK6 KCTD10 KCTD13 KCTD19 KCTD5 KCTD6 KDELR1 KDELR2 KDM5C KGD4 KHDRBS1 KIAA0513 KIAA1191 KIAA1549 KIDINS220 KIF1A KIF3A KIFC3 KLHDC4 KLHDC8B KLHL25 KLHL26 KLRK1 KMT2A KMT2D KMT5A KMT5B KNDC1 KNOP1 KPNA4 KRI1 KRT8 KRTCAP2 KTI12 L1CAM L2HGDH L3HYPDH L3MBTL2 LAMA1 LAMB2 LAMP3 LANCL2 LARP6 LCAT LCN2 LDAF1 LDAH LDB3 LDHC LDHD LDLRAD1 LEFTY2 LEMD3 LENG8 LEPR LETM1 LGR4 LHPP LIN7B LIPH LIPT2 LLGL1 LMCD1 LMF1 LMTK1 LMTK2 LNPEP LNX2 LONP2 LONRF2 LOXL2 LOXL4 LPCAT1 LRCH1 LRFN5 LRP1 LRRC24 LRRC37A3 LRRC43 LRRC56 LRRC57 LRRC59 LRRC73 LRRC75A LRRIQ1 LRRK1 LRRN2 LRSAM1 LSM1 LSM7 LTA4H LTB4R LTBP1 LYAR LYPLA1 LYRM7 LYSMD3 LZTR1 MACROH2A1 MACROH2A2 MAD2L1BP MADCAM1 MADD MAGED1 MALT1 MAMDC4 MAML1 MAP10 MAP1S MAP2 MAP2K6 MAP3K12 MAP3K14 MAP3K4 MAP3K7 MAP3K9 MAP4K2 MAPK1 MAPK10 MAPK12 MAPK3 MAPK8IP3 MAPKAPK2 MAPKAPK3 MARK2 MARK3 MAST1 MATN1 MB MB21D2 MBIP MBNL1 MBOAT7 MBTD1 MCAT MCFD2 MCMBP MCPH1 MCRIP2 MCTS1 MCTS2 MDK MDM4 MEA1 MED13L MED24 MEDAG MEGF6 MEI4 MEST METRN METTL17 METTL22 MFAP1 MIA MICAL2 MICAL3 MICU1 MIMS2 MIPEP MIS12 MKRN3 MLC1 MLX MLXIPL MMEL1 MMP11 MMP16 MNAT1 MOB2 MOB4 MOGS MON2 MORF4L2 MORN1 MORN2 MOSMO MOSPD3 MPDU1 MPPED2 MPRIP MPZL1 MRM3 MROH8 MRPL21 MRPL27 MRPL37 MRPL4 MRPL41 MRPL44 MRPL51 MRPL52 MRPL58 MRPS12 MRPS15 MRPS16 MRPS2 MRPS7 MRTFA MRTO4 MSANTD2 MSANTD3 MSH6 MST1 MT-CO2 MT-ND2 MT-ND4 MT1E MTA2 MTERF4 MTFMT MTFP1 MTG2 MTMR12 MTMR3 MTNAP1 MTOR MTPN MTR MTREX MTRF1L MTSS2 MUC3A MUTYH MVB12A MXRA5 MXRA7 MXRA8 MYBBP1A MYCBP2 MYDGF MYEF2 MYG1 MYL12A MYL5 MYLK MYO15B MYO18A MYO1E MYO7A MYPN MYRF MZT2A N4BP1 NAA60 NAAA NACC1 NADK NADSYN1 NAGLU NAIF1 NALF2 NAP1L4 NAPG NAT16 NAT9 NBEAL1 NBPF1 NBPF11 NBPF14 NBPF20 NCALD NCAM2 NCBP1 NCBP3 NCOA1 NCOA7 NCS1 NCSTN NDFIP2 NDUFB2 NEK11 NEK5 NEK7 NEK8 NEK9 NELFE NEMF NEURL2 NEURL4 NEXN NFATC3 NFYB NFYC NIBAN2 NIN NINJ2 NIPBL NIPSNAP3A NIPSNAP3B NIT1 NKAIN1 NKRF NKTR NLRX1 NME5 NME6 NMT1 NOC3L NOC4L NOL10 NOLC1 NONO NOSIP NOXO1 NPC2 NPEPL1 NPHP1 NQO1 NR0B2 NR2F1 NR3C1 NRF1 NSD1 NSD3 NSDHL NSMCE2 NSUN2 NSUN4 NUDT18 NUDT21 NUDT3 NUP107 NUP133 NUP153 NUP214 NUP50 NUP58 NUTF2 NVL NXF1 NXPE3 OASL OAT OAZ1 OBSCN ODAD1 ODAD3 OGDHL ORAI1 ORAI3 ORMDL2 OS9 OSCP1 OSMR OTULIN OXNAD1 P2RX4 P4HA3 P4HB P4HTM PA2G4 PABPC1L PACRG PAIP2 PAK1 PALLD PANK2 PANO1 PAPSS1 PAQR3 PAQR6 PARD3 PARG PARP9 PARVB PBLD PBX1 PC PCDHA12 PCDHA13 PCDHA4 PCDHAC2 PCDHB16 PCDHB2 PCDHB8 PCDHGB1 PCDHGB2 PCMT1 PCMTD2 PCNX4 PCOLCE PDCD11 PDCD7 PDE2A PDE3A PDE6B PDE6D PDHB PDIA3 PDIA4 PDIA5 PDIA6 PDLIM1 PDLIM2 PDLIM4 PDP2 PDPK1 PDSS1 PDX1 PDXDC1 PDZD8 PEA15 PEBP1 PELO PEX1 PEX10 PEX7 PFAS PFDN5 PFKFB2 PFKL PFKM PGRMC2 PHACTR4 PHAF1 PHB1 PHB2 PHF10 PHF12 PHF13 PHF19 PHF21B PHKB PHKG2 PI4K2A PI4K2B PI4KB PIAS4 PIERCE1 PIGA PIGG PIGH PIGN PIGO PIGV PIK3C2A PIK3IP1 PIK3R2 PIK3R4 PILRB PIP4K2A PIP4K2B PIPOX PITPNC1 PITX1 PKM PKP4 PLA2G12A PLA2G4C PLCB2 PLCD1 PLCD3 PLCH2 PLD1 PLD3 PLEKHA1 PLEKHG4 PLEKHH1 PLIN1 PLIN3 PLIN4 PLK3 PLOD3 PLPP7 PLPPR2 PLTP PLXND1 PMAIP1 PMPCA PNISR PNKD PNMA3 PNPLA4 PNPLA8 PNPO PNRC2 POLA1 POLD3 POLR1E POLR2A POLR2D POLR2E POLR2I POLR2J POLR2M POLR3A POLR3E POLR3G POM121 POM121C POMT2 PON2 PORCN PPIC PPIL1 PPIL2 PPIL6 PPM1D PPM1L PPM1M PPM1N PPP1R12B PPP1R13B PPP1R1B PPP1R21 PPP1R37 PPP2R5A PPP3CC PPP5C PPP6R3 PPRC1 PPWD1 PQBP1 PRADC1 PRCD PRDM2 PRDX5 PRKAR2A PRKCG PRKCI PRKCSH PRKD2 PRKD3 PRMT1 PRP4K PRPF19 PRPF4 PRPF6 PRPS1 PRR29 PRR5 PRR7 PRRC1 PRRC2A PRSS22 PRSS33 PRSS50 PRSS53 PSD PSIP1 PSMA5 PSMB5 PSMB6 PSMC3 PSMD13 PSME3 PSMG3 PSMG4 PTBP1 PTGDS PTK2B PTP4A3 PTPN1 PTPN18 PTPRJ PTRHD1 PURB PUS1 PUSL1 PXDC1 PXN QRICH1 QSOX2 QTRT2 R3HDM2 RAB11B RAB11FIP1 RAB13 RAB22A RAB23 RAB28 RAB3GAP1 RAB5C RAB8A RABEP1 RABGEF1 RABGGTB RABL6 RAD1 RAD18 RAD54L2 RAI1 RALA RALGAPB RALGDS RAMP2 RANBP1 RANBP2 RANBP3 RAP1B RAP1GDS1 RAPGEF1 RAPH1 RASAL2 RASD2 RASGEF1A RASSF1 RASSF4 RB1CC1 RBIS RBL1 RBM12 RBM12B RBM15 RBM15B RBM17 RBM19 RBM38 RBM4B RBP1 RBPMS2 RCAN1 RCAN3 RCN2 RDX RELA RELL2 RENBP REST REX1BD REXO1 RGS3 RHBDD2 RHCG RHOF RHOG RHOJ RHOQ RIC1 RIC8A RIC8B RICTOR RING1 RINT1 RIPK4 RITA1 RMND5A RNASE4 RNASEL RNF10 RNF103 RNF114 RNF121 RNF128 RNF13 RNF145 RNF149 RNF150 RNF167 RNF25 RNF31 RNF34 RNF41 ROGDI ROMO1 ROR1 RP1L1 RPA2 RPGR RPIA RPL10A RPL13A RPL17 RPL17-C18orf32 RPL23 RPL27A RPL35 RPL7 RPL7A RPL9 RPP30 RPRD1A RPS10 RPS13 RPS25 RPS29 RPS5 RPS8 RRAD RRAS RRM2B RRP7A RSPH1 RSPH4A RTL8A RTL8B RUBCN RUFY1 RUNX3 RYBP S100A4 S100PBP S1PR3 SACS SAP130 SARAF SARDH SAT1 SBK3 SCAF1 SCAF4 SCAI SCAPER SCARA5 SCARB2 SCLT1 SCML2 SCNM1 SCO2 SCPEP1 SCRIB SCRN2 SCUBE2 SCYL2 SCYL3 SDCBP2 SDHAF4 SDHC SDK1 SDSL SEC61A2 SEC61B SELENOP SELPLG SEMA3C SENP5 SEPHS1 SERINC5 SERTAD2 SETD1B SETD2 SETD6 SF3B4 SFMBT1 SFPQ SFSWAP SFXN1 SFXN3 SGMS2 SGSM1 SGTA SHB SHC2 SHC3 SHH SHLD2 SHOX2 SIAE SIK1 SIK3 SIRAL1 SIRT2 SIX3 SKIC2 SKIC8 SLC12A2 SLC16A13 SLC20A1 SLC22A23 SLC23A3 SLC25A17 SLC25A19 SLC25A20 SLC25A23 SLC25A28 SLC25A3 SLC25A32 SLC25A38 SLC25A44 SLC25A46 SLC26A1 SLC2A5 SLC2A8 SLC2A9 SLC30A1 SLC30A7 SLC33A2 SLC35A2 SLC35A4 SLC35A5 SLC35B2 SLC35B3 SLC35B4 SLC35E2B SLC35F2 SLC35F5 SLC39A11 SLC39A6 SLC39A9 SLC44A4 SLC46A3 SLC4A5 SLC52A2 SLC5A5 SLC61A1 SLC67A1 SLC6A15 SLC6A17 SLC6A6 SLC6A9 SLC7A6 SLCO4C1 SLIT3 SLX4 SMAD2 SMAP2 SMARCD3 SMARCE1 SMC3 SMCHD1 SMCO4 SMG5 SMG6 SMIM1 SMIM12 SMIM14 SMIM45 SMN2 SMPDL3A SMYD4 SNAPC1 SND1 SNPH SNRPB SNRPD3 SNRPG SNRPN SNTB2 SNX5 SOCS6 SORBS2 SORCS2 SORD SOX12 SPACA6 SPACA9 SPAG17 SPAG7 SPAG8 SPATA18 SPATA20 SPATA6 SPATA7 SPATS2 SPECC1L SPEF2 SPEN SPG7 SPIN4 SPMAP2 SPMIP8 SPOCD1 SPOUT1 SPPL2A SPPL3 SPRTN SPRY4 SPTBN1 SPTBN2 SPTY2D1 SQLE SRD5A3 SREBF2 SRGAP2C SRI SRPK2 SRRM2 SRSF10 SRSF4 SRSF9 SS18 SSB SSH3 SSPN SSTR5 ST13 ST7L STAC STAG1 STAG2 STAM STAT2 STAT3 STAT5A STAU1 STEAP2 STIMATE STK11IP STK16 STK26 STK32B STK39 STOM STRN3 STT3A STX1B STX4 STX5 STXBP1 STXBP5 SUCO SUDS3 SUGP2 SUMF1 SUMO3 SUN2 SUPT16H SUPT5H SUPT7L SURF4 SVBP SYBU SYCE2 SYCP2 SYDE2 SYNC SYNJ2 SYNJ2BP SYVN1 TAF1 TAF12 TAF1C TAF3 TAF4 TAF4B TAF8 TARDBP TASOR2 TAX1BP1 TBC1D14 TBC1D22B TBC1D25 TBC1D7 TBC1D9 TBCB TBCC TBP TBX18 TCAP TCEA2 TCEAL8 TCF3 TCOF1 TCP11L1 TCTN1 TCTN3 TDRD5 TDRKH TEAD2 TEFM TELO2 TENT4A TENT4B TESK1 TET1 TEX10 TEX2 TEX22 TFAP2A TFB2M TFF2 TFF3 TFG TFPT TFR2 TGFB1I1 TGIF2 TGM1 TH THEM6 THG1L THOC2 THOC5 TICAM1 TIMM10B TIMM8A TIMM8B TIMP2 TINAGL1 TIPARP TJAP1 TJP1 TKT TLE1 TLN1 TLR9 TM2D3 TM7SF2 TM9SF1 TM9SF4 TMC4 TMC6 TMED1 TMED2 TMEM106B TMEM123 TMEM131L TMEM132A TMEM140 TMEM14B TMEM14C TMEM156 TMEM165 TMEM170A TMEM181 TMEM184A TMEM201 TMEM208 TMEM231 TMEM26 TMEM268 TMEM50A TMEM53 TMEM59 TMEM59L TMEM63B TMEM86B TMEM8B TMEM94 TMEM98 TMEM9B TMTC3 TMTC4 TMX3 TMX4 TNFRSF10A TNFRSF10D TNFRSF14 TNNI3 TOGARAM1 TOM1L2 TOMM34 TOMM40 TOMM5 TOMM7 TOP1MT TOP3A TOR2A TOX4 TP53 TP53I3 TPCN1 TPGS1 TPGS2 TPM1 TPPP TPT1 TRAM1L1 TRAPPC3 TRAPPC6B TRHDE TRIM2 TRIM22 TRIM23 TRIM32 TRIM35 TRIM52 TRIM65 TRIM8 TRIOBP TRIP4 TRIQK TRIR TRMT61A TRMU TRNP1 TRO TRPV2 TSC1 TSC22D2 TSLIG3A TSPAN15 TSPAN5 TSPAN6 TSPO TSSC4 TTC14 TTC38 TTC39A TTC9C TTLL1 TTLL9 TULP3 TULP4 TVP23C-CDRT4 TXLNG TYW1 UBE2B UBE2N UBE2Q2 UBE2V1 UBE2V2 UBE2W UBIAD1 UBL4A UBR1 UBR3 UBR7 UBTF UBXN1 UBXN10 UBXN6 UCKL1 UGDH UHRF2 UNC119B UNC13D UNC93B1 UPF1 UQCC1 UQCC3 URB1 URI1 USP1 USP12 USP21 USP24 USP30 USP38 USP47 USP49 USP5 USP51 UTP11 UTP3 UTP4 UTRN VDAC1 VEGFB VHL VIT VMA12 VMA21 VMP1 VPS16 VPS26A VPS26C VPS37C VPS41 VPS9D1 VSIG10L VWA1 WASHC2A WASHC5 WDFY2 WDR13 WDR18 WDR19 WDR4 WDR5 WDR70 WDR73 WDR77 WDR86 WIF1 WIPI2 WNT5B WT1 WWC1 WWC2 XPC XPO1 XPR1 XRCC1 XRN2 YES1 YLPM1 YOD1 YPEL5 YWHAG ZBED4 ZBTB18 ZBTB35 ZBTB48 ZC3H18 ZC3H7A ZDHHC16 ZER1 ZFAND1 ZFAND2B ZFAND3 ZFAND6 ZFHX2 ZFHX4 ZFP14 ZFP30 ZFP69B ZFP90 ZFYVE16 ZFYVE26 ZIC4 ZKSCAN2 ZKSCAN5 ZMYM2 ZMYND19 ZNF107 ZNF117 ZNF134 ZNF142 ZNF174 ZNF200 ZNF207 ZNF212 ZNF213 ZNF23 ZNF236 ZNF254 ZNF256 ZNF26 ZNF268 ZNF273 ZNF280D ZNF302 ZNF316 ZNF319 ZNF322 ZNF365 ZNF394 ZNF398 ZNF41 ZNF410 ZNF425 ZNF445 ZNF487 ZNF503 ZNF512B ZNF516 ZNF518A ZNF519 ZNF544 ZNF546 ZNF551 ZNF555 ZNF559 ZNF566 ZNF567 ZNF568 ZNF57 ZNF571 ZNF581 ZNF583 ZNF596 ZNF609 ZNF618 ZNF626 ZNF641 ZNF655 ZNF670 ZNF674 ZNF681 ZNF689 ZNF697 ZNF737 ZNF740 ZNF77 ZNF778 ZNF780B ZNF829 ZNF853 ZNF862 ZNF875 ZNG1A ZRANB1 ZSCAN22 ZSCAN25 ZSCAN9 ZW10

Column: mmc16.xlsx-Sheet1-GENE_NAME
Genes (24): AP1G1 ATP8B1 CDH1 CDS1 CGN CLDN4 CNOT1 CTNND1 DYNC1LI2 ERBB3 ESRP1 ESRP2 F11R GALNT3 GRHL2 HOOK1 IRF6 MAP7 MARVELD2 MARVELD3 MYO5B OCLN PRSS8 SPINT1
